Gene lists read by software from the paper's tables and supplementary files (Rummagene). Names were converted to human gene symbols, whatever the organism studied; row order is not kept.

Genes (7): CD19, CLEC12A, EGFR, GPC3, MSLN, MUC1, MUC16
Column: cells-14-00320.nxml-Table_2-Target_Antigen

Paper: PMC11899321
